Paper: PMC9680458
Source: Rummagene, which extracts columns of genes from supplementary tables. Genes are given as human symbols even where the study used another organism, and not in the table's order.

Column: clinpract-12-00097.nxml--Cytokine
Caption: combined for the analysis of changes in neurocytokines and selected non-neurocytokines from 0–3 months (**Table 4**)  Cytokine concentrations in picograms/mL, adjusted for total protein concentration, and within group p-value for change from 0 to 3 monthsSP3 Mo0 to 3 MoCGRPNPYMMP-3TIMP-1IL-6IGFTGFβ
Genes (6): IGF1, IL6, MMP3, NPY, TFF2, TIMP1
